Source: Rummagene, which extracts columns of genes from supplementary tables. Genes are given as human symbols even where the study used another organism, and not in the table's order.

Genes (10): EDA, EPB41L1, FCGRT, GAL3ST4, GLRX, PKDCC, SERPINB3, SLC46A1, SST, TPK1
Column: Presentation_1.pdf-1-Symbol

Paper: PMC10951083
